Paper: PMC9744759
Source: Rummagene, which extracts columns of genes from supplementary tables. Genes are given as human symbols even where the study used another organism, and not in the table's order.

Column: fimmu-13-1027289.pdf-3-Gene
Genes (17): NCF1, NCF2, MEFV, CYBA, NLRC4, STAT1, RIPK1, XIAP, IKBKG, MVK, TRIM22, WAS, PTEN, BTK, CASP8, ADAM17, CYBB
